Paper: PMC11544578
Gene lists read by software from the paper's tables and supplementary files (Rummagene). Names were converted to human gene symbols, whatever the organism studied; row order is not kept.

Column: IJMR-160-2-236-ST1.pdf-0-Unnamed_0
Genes (6): CCNE2, E2F3, GAPDH, MDM2, NRAS, PTEN
